Paper: PMC13522003
Source: Rummagene, which extracts columns of genes from supplementary tables. Genes are given as human symbols even where the study used another organism, and not in the table's order.

Column: v1.xml-Table_1-Metabolism_enzymes
Genes (11): ACADM, COX5A, HADHA, IDH3A, LDHA, OGDH, PFKP, PKM, SDHA, SDHB, UQCRC1
